Source: Rummagene, which extracts columns of genes from supplementary tables. Genes are given as human symbols even where the study used another organism, and not in the table's order.

Genes (54): AARS1, ABCA10, ABCC3, ABLIM3, ACKR3, ACSL1, ADM2, ADORA3, AKAP5, ALDH1L2, ALPK2, ALS2CL, ANKRD37, ANLN, APBB1, APOC1, APOC2, AQP1, ARAP2, ARHGAP11A, ARHGAP18, ARHGDIB, ARHGEF35, ARHGEF5, ARVCF, ASF1B, ASNS, ATAD2, ATF4, ATF5, ATP8B4, AURKA, AURKB, BBS2, BCL2L1, BEND6, BEST1, BIRC5, BIRC7, BLM, BRPF3, BST2, BUB1B, C1QTNF6, CACNA1F, CACNA1I, CAPN5, CARF, CARS1, CBS, CCDC112, CCDC154, CCDC24, POPDC1
Column: JIMR-2026-2889509-s001.pdf-21-Unnamed_0

Genes (55): CCL4, CCL7, CCNA2, CCNB1, CCNB2, CCNE2, CCNF, CCPG1, CCSER2, CD14, CD163, CD36, CD74, CD86, CDC20, CDC25A, CDC25C, CDC45, CDC7, CDCA3, CDCA5, CDCA8, CDK1, CDKN2D, CDKN3, CDT1, CEBPG, CELF2, CENPA, CENPE, CENPQ, CENPW, CFAP77, CHAC1, CHRNA5, CKS2, CLCN5, CLGN, CLIP4, CLSPN, CMKLR1, CMPK2, CORO7, CST1, CTNNA3, CXCL10, CXCL11, CYP19A1, CYP27A1, CYP4V2, D2HGDH, DCAF10, DENND2B, DENND2D, DEPDC1B
Column: JIMR-2026-2889509-s001.pdf-22-CCL20

Genes (36): EPAS1, EPRS1, EPSTI1, ERCC6L, ERMAP, ESCO2, ESPL1, ETV7, EXO1, EZH2, F5, FABP5, FADS2, FAM219B, FANCI, FAP, FASN, FBXO10, FBXO27, FBXO44, FBXO5, FBXW4, FCGR3A, FCRLB, FECH, FEN1, FGR, FKBP14, FLYWCH1, FOXD3, FOXM1, FPR3, MIMS2, RUMY2, RUMY4, SACK1A
Column: JIMR-2026-2889509-s001.pdf-24-ENSG00000287733

Genes (55): FTH1, FXYD2, G0S2, GAB2, GABRG1, GDF1, GGH, GINS1, GINS2, GMNN, GPCPD1, GPR15, GPR156, GPSM2, GPT2, GRB10, GRIA2, GRIP2, GSDMB, GTF2IRD2B, GTPBP2, GTSE1, H2AC18, H2AC19, H2BC21, HAVCR2, HELLS, HEMK1, HERC5, HERC6, HILPDA, HIP1, HJURP, HK3, HMGB3, HMMR, HPSE, HSF4, HSH2D, HSPA1A, HSPA1B, HSPA6, HTD2, HTR2C, IARS1, ICA1, ID1, IDNK, IER5L, IFI35, IFI44, IFI44L, IFI6, IFIH1, IFIT5
Column: JIMR-2026-2889509-s001.pdf-25-FTCDNL1

Genes (42): IFITM3, IFRD1, IGSF6, IL1RN, IL7R, INAVA, INCENP, INHBE, IPCEF1, IQGAP3, IRF7, IRF8, IRF9, ISG15, ISG20, ITGA1, ITGAM, JDP2, KCNA2, KCNMB3, KCTD15, KDM5D, KIF15, KIF18A, KIF18B, KIF20A, KIF23, KIF27, KIF2C, KIF3C, KIF4A, KIFC1, KLF8, KNL1, LAMB3, LAP3, LGALS3, LGALSL, LILRA1, LILRB2, LIMA1, LMNB1
Column: JIMR-2026-2889509-s001.pdf-26-IFITM1

Genes (54): LPL, LRRC24, LY6E, LYZ, MAB21L2, MAD2L1, MAN2A2, MAP1B, MAP7, MARCO, MARS1, MCM2, MCM3, MCM4, MCM5, MCOLN3, MELK, MIA2, MID1IP1, MKNK2, MMP2, MMP20, MND1, MT-ATP6, MT-ATP8, MT-CO1, MT-CO2, MT-CO3, MT-CYB, MT-ND4, MT-ND4L, MT-ND5, MT1E, MT1F, MT1G, MTHFD2, MTSS2, MUC12, MX1, MXD3, MYB, MYBL2, MYBPH, MYLIP, MYO15B, NAMPT, NBL1, NBPF1, NBPF11, NBPF15, NCAPG, NCAPG2, NCAPH, NCKAP1
Column: JIMR-2026-2889509-s001.pdf-27-LPCAT3

Genes (55): NEIL3, NEK2, NET1, NEXN, NFE2L1, NLRC4, NLRP12, NLRP3, NMRK1, NOXA1, NPAS2, NPFFR2, NPIPB2, NPL, NR1D2, NR4A3, NSMAF, NTF4, NUF2, NUPR1, NUSAP1, OAS1, OAS2, OASL, OLFML3, OR2A7, ORC1, P2RX4, PAG1, PAPPA2, PAQR6, PARP6, PARP9, PBK, PCDH1, PCDHAC2, PCK2, PCLAF, PCNA, PDCD1LG2, PDE4B, PDE8A, PDK4, PER3, PGGHG, PHF1, PHGDH, PIK3CD, PIK3R6, PKMYT1, PLCB4, PLIN2, PLK1, PLK4, PLSCR1
Column: JIMR-2026-2889509-s001.pdf-28-NDC80

Genes (59): PPIL6, PRC1, PRKACB, PROCR, PRSS23, PRSS27, PRSS36, PRSS8, PSAT1, PSRC1, PTER, PTTG1, PYCR1, PYGO1, RAB3IP, RACGAP1, RAD51, RAD54B, RAD54L, RASGRP3, RCC1, RELN, RFFL, RFNG, RGS1, RGS3, RILPL1, RMI2, RNASE2, RNF170, RNF187, ROPN1, RPS6KA2, RRM2, RTL3, RUFY3, S100A10, S100A12, S100A4, SAMHD1, SARS1, SBSN, SCD, SDSL, SEL1L3, SENP6, SERPINA1, SERPINB2, SERPINB7, SESN2, SETD9, SGIP1, SH2D2A, SH3GLB1, SHCBP1, SHROOM2, SIGLEC1, SIGLEC15, SIPA1L2
Column: JIMR-2026-2889509-s001.pdf-29-PNPLA1

Genes (54): SKA2, SLAMF9, SLC1A4, SLC1A5, SLC22A15, SLC25A19, SLC25A34, SLC2A10, SLC30A1, SLC38A1, SLC38A6, SLC39A10, SLC41A2, SLC48A1, SLC7A10, SLC7A11, SLC7A2, SLFN5, SLIT2, SLITRK6, SMARCD3, SMPDL3A, SNN, SNRNP25, SNX20, SOBP, SP110, SPAG5, SPARC, SPATA18, SPC24, SPC25, SPEG, SPIRE1, SPP1, SQSTM1, SREBF1, SRGN, STAR, STAT1, STC2, STK38L, STMN1, STRADB, STRBP, STRC, SUSD5, SYBU, SYCE2, SYNE1, SYTL1, TACC3, TAGAP, TAL1
Column: JIMR-2026-2889509-s001.pdf-30-SIRPB2

Genes (53): TBL1X, TBX15, TCEA1, TCF19, TDRD3, TDRD9, TESK1, TFPI, TGM3, THBD, THNSL2, TIFAB, TK1, TLCD2, TLR8, TLX2, TMEM119, TMEM140, TMEM150A, TMEM182, TMEM232, TMEM42, TMIE, TNIP3, TNNC1, TP73, TPX2, TRAF3IP3, TREM1, TRIB2, TRIM14, TRIM34, TRIP13, TROAP, TSEN15, TTK, TTLL4, TUBA1A, TUBA1B, TUBB3, TUBE1, TYMS, UBE2C, UBE2T, UCN2, UHRF1, ULBP1, UNC13A, UNC5B, UVSSA, VCAM1, VPS13C, VTN
Column: JIMR-2026-2889509-s001.pdf-31-TAS2R4

Genes (16): WARS1, WDR31, WDR76, WIPI1, XAF1, XPOT, ZBED3, ZDHHC1, ZFAND3, ZFP41, ZNF181, ZNF367, ZNF385C, ZNF425, ZNF853, ZWINT
Column: JIMR-2026-2889509-s001.pdf-32-VWA7

Genes (17): CEBPB, E2F8, FOS, GATA1, GATA2, IRF1, MAX, MYC, NKX2-2, PRDM1, RAD21, STAT1, STAT2, STAT5A, TEAD4, TRIM28, USF2
Column: JIMR-2026-2889509-s001.pdf-45-Unnamed_5

Genes (6): CEBPB, E2F1, FOS, FOXM1, IRF1, SIN3A
Column: JIMR-2026-2889509-s002.pdf-26--log10Padj

Paper: PMC13581048
